Paper: PMC12608594
Gene lists read by software from the paper's tables and supplementary files (Rummagene). Names were converted to human gene symbols, whatever the organism studied; row order is not kept.

Column: nutrients-17-03336.nxml-Table_1-Gene_Name
Genes (13): ACTA1 GAPDH MT-CO1 MYH1 MYH2 MYH4 MYH7 TNNC1 TNNC2 TNNI1 TNNI2 TNNT1 TNNT3
